Paper: PMC6836415
Source: Rummagene, which extracts columns of genes from supplementary tables. Genes are given as human symbols even where the study used another organism, and not in the table's order.

Column: 12920_2019_600_MOESM1_ESM.xlsx-Sheet1-Table_S1_Genes_associated_with_Usher_syndrome_and_RP
Caption: Molecular genetic analysis using a multiple gene panel (Additional file **1**)  Additional file 1: Table S1. Genes associated with Usher syndrome and RP
Genes (9): EYS, MAK, PCARE, PRCD, PRPF31, RGR, RP1, SPATA7, WHRN

Column: 12920_2019_600_MOESM1_ESM.xlsx-Sheet1-Unnamed_1
Caption: Molecular genetic analysis using a multiple gene panel (Additional file **1**)  Additional file 1: Table S1. Genes associated with Usher syndrome and RP
Genes (9): AIPL1, ARL6, CDHR1, CERKL, CNGB1, CRB1, NR2E3, RP2, USH1C

Column: 12920_2019_600_MOESM1_ESM.xlsx-Sheet1-Unnamed_2
Caption: Molecular genetic analysis using a multiple gene panel (Additional file **1**)  Additional file 1: Table S1. Genes associated with Usher syndrome and RP
Genes (8): CC2D2A, IDH3B, IMPG2, MERTK, MYO7A, NRL, PRPF8, RPGR

Column: 12920_2019_600_MOESM1_ESM.xlsx-Sheet1-Unnamed_3
Caption: Molecular genetic analysis using a multiple gene panel (Additional file **1**)  Additional file 1: Table S1. Genes associated with Usher syndrome and RP
Genes (8): FAM161A, FLVCR1, PDE6G, PDZD7, RHO, SAG, TULP1, USH2A

Column: 12920_2019_600_MOESM1_ESM.xlsx-Sheet1-Unnamed_4
Caption: Molecular genetic analysis using a multiple gene panel (Additional file **1**)  Additional file 1: Table S1. Genes associated with Usher syndrome and RP
Genes (8): CA4, FSCN2, GUCA1B, PCDH15, PDE6B, PRPH2, TTPA, ZNF513

Column: 12920_2019_600_MOESM1_ESM.xlsx-Sheet1-Unnamed_5
Caption: Molecular genetic analysis using a multiple gene panel (Additional file **1**)  Additional file 1: Table S1. Genes associated with Usher syndrome and RP
Genes (7): CNGA1, DHDDS, OFD1, PROM1, PRPF3, ROM1, TOPORS

Column: 12920_2019_600_MOESM1_ESM.xlsx-Sheet1-Unnamed_6
Caption: Molecular genetic analysis using a multiple gene panel (Additional file **1**)  Additional file 1: Table S1. Genes associated with Usher syndrome and RP
Genes (7): ABCA4, BEST1, KLHL7, RLBP1, RP9, SNRNP200, USH1G

Column: 12920_2019_600_MOESM1_ESM.xlsx-Sheet1-Unnamed_7
Caption: Molecular genetic analysis using a multiple gene panel (Additional file **1**)  Additional file 1: Table S1. Genes associated with Usher syndrome and RP
Genes (8): ADGRV1, CLRN1, CYP4V2, IMPDH1, PDE6A, RPE65, SEMA4A, TTC8
